Paper: PMC11343072
Source: Rummagene, which extracts columns of genes from supplementary tables. Genes are given as human symbols even where the study used another organism, and not in the table's order.

Column: SC-015-D4SC03489A-s001.pdf-0-S3
Genes (6): RPS16 RPS13 RPS17 RPS18 RPS15 RPS5
